Paper: PMC13550219
Gene lists read by software from the paper's tables and supplementary files (Rummagene). Names were converted to human gene symbols, whatever the organism studied; row order is not kept.

Column: v1.xml-Table_3-Unnamed_0
Genes (6): CRP EBI3 IL10 IL27 IL6 TNF
